Paper: PMC9997997
Source: Rummagene, which extracts columns of genes from supplementary tables. Genes are given as human symbols even where the study used another organism, and not in the table's order.

Column: v1.xml-Table_2-CVMS-main_effects
Genes (53): ABCA7 ACKR3 AGAP9 ALDH1L2 ARG2 ARHGEF26 BEX4 BOK BOP1 BST1 C8B CARD14 CBLC CCDC184 CDC42BPG CENATAC CNTN1 CPVL DAAM2 DDX59 EHF ELMO3 ELOVL4 GLB1L2 GPD1L GPR143 GPX3 GUCY1A1 HOXB3 LGR5 MAL MYO5C MYOZ1 OSBPL6 PDPN PRLR RFTN1 RGS20 RNF213 SLC67A1 SLC9A5 SOD3 SYT8 TDO2 TENM1 TNFRSF11B TNFSF4 TONSL TRIB3 USP27X WDHD1 WSB1 ZMYND12

Column: v1.xml-Table_2-CVMS_CVIS-interactions
Genes (26): ACSS3 AHNAK ATP8B2 CABCOCO1 CDK14 CELSR1 COL18A1 COXFA4L3 CPXM2 CRISPLD2 ENPP5 GLRB HAVCR1 LIMS2 NOTUM NPIPA5 OGT PERM1 PLAC8 RAB36 RACGAP1 RHBDL1 SACK1A SDSL SLC16A8 SLC1A3

Column: v1.xml-Table_4-CVMS-main_effects
Genes (51): ACTL8 CASP14 CGB5 CSAG2 CSAG3 DEFB4A DLK1 ETNPPL GP2 GUCA2B HOXA13 HOXC12 HOXD13 INSL4 IRX4 KRT75 LCN15 LIN28B MAGEA1 MAGEA10 MAGEA12 MAGEA3 MAGEA4 MAGEA6 MAGEB2 MAGEC1 MAGEC2 NPY NR0B1 PAGE2 PAGE2B PAGE5 PIWIL3 PRAC2 PRR20G PSG4 REG1A SLC10A2 SOX14 SPRR2A SPRR2F SST STRA8 TAC1 TFF2 UGT1A10 UGT2B11 VCX VCX3A WFDC5 ZNF560

Column: v1.xml-Table_4-CVMS_CVIS-interactions
Genes (25): ADSS1 ALX1 APOBEC1 C1orf21 CDC25C CDT1 CLUL1 DPYSL5 GMNC GPR160 LIPK MEOX1 NLGN4Y NSG1 PDX1 PHGR1 PIMREG PTGDS RNASE1 SCGN SMURF2 STAP1 TFAP2D TM4SF5 ZIC1
